Gene lists read by software from the paper's tables and supplementary files (Rummagene). Names were converted to human gene symbols, whatever the organism studied; row order is not kept.

Genes (9): AKAP8 AR EZH2 KMT2D MRNIP NOP53 PRDX1 PTPN11 YY1
Column: fonc-15-1540427.nxml-Table_2-Related_Condensate

Paper: PMC11994588
